Source: Rummagene, which extracts columns of genes from supplementary tables. Genes are given as human symbols even where the study used another organism, and not in the table's order.

Genes (39): ACTB ACTC1 BRIX1 CD9 COL1A1 COMMD3 CRABP2 CTNNB1 DES DNMT3B FGF5 FLT1 FN1 GABRB3 GAPDH GATA6 GFAP GRB7 IFITM1 IFITM2 IL6ST KIT LAMA1 LAMB1 LAMC1 LIFR NES NOG NR6A1 PECAM1 PODXL POU5F1 RAF1 REST RUNX2 SEMA3A SERPINA1 SST SYP
Column: SCI2019-5214501.nxml--Gene_symbol
Caption: genetic markers listed in Table 1 and cumulative fold values of expressed markers in **Table 2**  List of genetic markers and cumulative fold values of expression from three donors. Italicized values indicate the highest level of cumulative fold values of expressionACTBRAF1CTNNB1GAPD18S end controlNanogPOU5F1DNMT3BGABRB3BRIXCD9COMMD3CRABP2FGF5GRB7IFITM1IFITM2IL6STIMP2KITLIFRNOGNR6A1PODXLRESTSEMA3AACTCCGBCOL1A1DESFLT1FN1GATA6GFAPLAMA1LAMB1LAMC1NESPECAM1RUNX2SERPINA1SSTSYP

Genes (25): FOXA2 GATA4 GCG GCM1 HBB HBZ IAPP INS ISL1 KRT1 MNX1 MYF5 MYOD1 NEUROD1 NPPA OLIG2 PAX4 PAX6 PDX1 PTF1A SOX17 SYCP3 TAT TH WT1
Column: SCI2019-5214501.nxml--Gene_symbol_1

Paper: PMC6636474
